Gene lists read by software from the paper's tables and supplementary files (Rummagene). Names were converted to human gene symbols, whatever the organism studied; row order is not kept.

Genes (17): BTF3, STK33, STMN1, RBM24, ALKBH5, S100A4, GRK6, S100A11, TIPE2, PAFAH1B3, PDK1, LGR5, CDH1, ADAM10, UBE2L3, ANXA1, PCDH20
Column: v1.xml-Table_5-Gene_name

Paper: PMC13535003
